Paper: PMC8038973
Gene lists read by software from the paper's tables and supplementary files (Rummagene). Names were converted to human gene symbols, whatever the organism studied; row order is not kept.

Column: NIHMS1663271-supplement-2.xlsx-S13-locus_name
Caption: Results of analytical computations are reported in Figure 2 and **Supplementary Table 1**
Genes (159): ZEB2 ZNF804A EPHX2 CHRNA3 SIRPD MRPS30 CACNB2 CLTA TENM4 SLC10A7 ARID5B SUGP1 AS3MT GABBR2 LMAN2L CREB5 CDH11 DGKI ERLEC1 FTCDNL1 ETF1 PPP1R13B ATP2A2 MPHOSPH9 KDM4A RIMS1 VPS13C MATN1 ATXN7 ADCY2 CALN1 NRG1 SEMA6D GIGYF2 ZSWIM6 GRIA1 MAD1L1 POU3F2 DGKZ FHIT NUBPL HS3ST5 MYOM2 TCF4 CUL3 GKAP1 SOX2 TRANK1 CPEB1 IGSF9B KCNV1 DMTF1 MAF SNAP91 SF3B1 ARL14EP ERBB4 PMFBP1 DNAH10 ELAVL2 SMIM15 SATB1 CTTNBP2 PIK3C3 ALMS1 SREBF1 FOXP1 B3GAT1 CA8 SNX19 ZNF592 NCKIPSD RGS6 PPP1R16B STAG1 MSRA TSNARE1 PKN2 TCF20 EMB UNC5D MEF2C RFT1 DDHD2 ADAMTSL4 TLCD4 NDRG4 CD47 HOMER1 PPP2R3A STIM2 RERE LRRN3 CDH8 XRN2 IMMP2L ACTR5 TMEM219 IL21 PCGF6 LRRIQ3 VPS45 PRKD1 PTBP2 SRPK2 CNNM2 GATAD2A SMG6 DOP1A ZDHHC8 ANAPC7 CCDC39 NGEF NOSIP CADM1 SERPINA1 NFIA DRD2 STON2 FANCL SPATA31D1 HCN1 DUSP6 NMUR2 FOXG1 FSTL5 PSD3 MMP16 CHRM3 TMEM38B CCDC68 RPRD2 CENPM NDUFA13 PTPRF SLC39A8 DLG2 GRM3 SATB2 OPCML ATP6V1G3 SPHKAP NCAN NRGN RC3H1 NEGR1 UHRF1 TCHP ZFHX3 FSHB CAAP1 STAT6 RALGAPA2 CACNA1I ZNF536 ANKRD44 PITPNM2 GID4 OTOL1

Column: NIHMS1663271-supplement-2.xlsx-S22-nearest_gene_name
Caption: Results of analytical computations are reported in Figure 2 and **Supplementary Table 1**
Genes (8): STAU1 HVCN1 SRPK2 WSCD2 EPHX2 RC3H1 SATB1 BMAL1

Column: NIHMS1663271-supplement-2.xlsx-S23-Gene
Caption: Results of analytical computations are reported in Figure 2 and **Supplementary Table 1**
Genes (35): SPPL2C FKBP11 NTN5 NDUFA2 CSE1L LRRC37A PCDHA8 PCDHA1 CTSS LMBR1L GGNBP2 PCDHA3 FMNL3 CALN1 SDCCAG8 LRRC37A2 FOXN2 MRM1 UBE2D3 RHEBL1 ZMAT2 PCDHA7 LRRC57 PCDHA2 ARL17A CUL9 CDAN1 MAMSTR MANBA CISD2 LGSN DHRS11 GANC FUT2 STK4

Column: nihms-1663271.nxml--A1A0
Genes (19): FOXN2 MAF NRG1 UHRF1 KLF16 CAAP1 ERBB4 CREB5 KLF6 STK4 CALN1 ADCY2 CUL9 ZDHHC8 ELAVL2 LRRC57 CSE1L WSCD2 PCDHA7
